Gene lists read by software from the paper's tables and supplementary files (Rummagene). Names were converted to human gene symbols, whatever the organism studied; row order is not kept.

Genes (7): CD52, MRC1, FCGR3A, CD163, CD14, CCR5, CCR1
Column: NIHMS1684618-supplement-Supplementary_Material.docx-0-genes
Caption: elicited higher oxygen consumption, glycolysis and glycolytic capacity than mDCs (Figure 2C,D; also see **supplementary Figure 1**)

Paper: PMC8715888
